Paper: PMC9133132
Source: Rummagene, which extracts columns of genes from supplementary tables. Genes are given as human symbols even where the study used another organism, and not in the table's order.

Column: 41467_2022_30632_MOESM4_ESM.csv--ensembl_gene
Caption: many of the non-polyadenylated genes that were detected in MED26 ChIP-seq analysis (Supplementary data **1**)  Supplementary Data 1
Genes (40): BCLAF1, CSDE1, DBF4, DGCR8, GPATCH4, H1-2, H1-3, H1-4, H2AC15, H2AC20, H2AC7, H2BC15, H2BC17, H2BC4, H3C10, H3C13, H3C2, H4C3, H4C4, HNRNPDL, JMJD4, LSM4, MARK4, MECR, MRPS2, PCBP1, PLCB3, PNP, PNRC1, PTCH2, RAB9A, RBM39, RNF40, SEPTIN1, SF3B3, SNRPD1, TIMM44, TPT1, TSGA13, ZNF629

Column: 41467_2022_30632_MOESM4_ESM.csv--gene_id
Caption: many of the non-polyadenylated genes that were detected in MED26 ChIP-seq analysis (Supplementary data **1**)  Supplementary Data 1
Genes (38): BCLAF1, CSDE1, DBF4, DGCR8, GPATCH4, H1-2, H1-3, H1-4, H2AC15, H2AC20, H2AC7, H2BC15, H2BC17, H3C10, H3C13, H3C2, H4C3, H4C4, HNRNPDL, JMJD4, LSM4, MARK4, MECR, MRPS2, PCBP1, PLCB3, PNP, PNRC1, PTCH2, RAB9A, RBM39, RNF40, SF3B3, SNRPD1, TIMM44, TPT1, TSGA13, ZNF629

Column: 41467_2022_30632_MOESM5_ESM.csv--gene_id
Caption: snRNA and RDH genes was downregulated in EAF1-mutant cells (Fig. 4a and Supplementary data **2**)  Supplementary Data 2
Genes (386): ABCB10, ABHD12B, ABHD14A, ABHD14B, ABHD6, ACE2, ACOT6, ACTR3B, ADAMTS9, ADISSP, ALDH1L1, ALDH1L2, ALS2CL, AMER1, ANGPT1, ANXA6, AP4S1, APLN, APOBEC3A, APOBEC3B, ARHGEF40, ARL8B, ARMC3, ARMCX5, ARPC4, ARPC4-TTLL3, ARR3, ARRDC3, ARSL, ASMTL, ASNS, ASXL3, ATG7, ATG9B, ATP1A3, ATP6V0D2, B3GALNT1, BCAT1, BCHE, BDH1, BEND5, BEX1, BICDL2, BRINP3, BRK1, BRPF1, C14orf39, C3orf18, CA12, CACNA2D2, CALD1, CAMK1, CAMKV, CAND2, CAPN7, CARMIL3, CCDC174, CDH18, CDO1, CEACAM1, CELF4, CEP15, CFAP221, CHAC1, CHCHD4, CHDH, CKMT1A, CKMT1B, CLASP2, CLDN18, CNPY1, COL13A1, COL27A1, COL3A1, COL4A6, CRBN, CREB3L2, CRELD1, CRHR1, CRYGD, CRYZ, CSAG1, CSAG2, CSAG3, CSPG4, CT45A10, CTH, CTHRC1, DCAF8L1, DCST1, DDIT4, DDN, DDR2, DLEC1, DMKN, DNAJC15, DPY19L2, DPYSL4, DTX3, DUSP7, DUSP9, EAF1, EDEM1, ELMOD1, EMC3, EPHA3, ERCC6L, ERICH2, ESRRG, ETHE1, ETV3L, EXOG, FAH, FAM194C, FAM221A, FAM47E-STBD1, FANCD2, FANCD2OS, FANCF, FERMT2, FLNA, FLRT3, FOSL1, GABRA3, GEMIN2, GFM1, GHRL, GINS1, GJA1, GNAI2, GNG2, GNL3, GPC6, GPCPD1, GPD1L, GPR180, GPRASP1, GPRASP2, GPX8, GRIP2, GSTK1, GYG2, H1-3, H1-4, H2AC15, H2AC16, H2AC17, H2AC20, H2AC25, H2AC4, H2BC18, H2BC21, H2BC26, H3-7, H3C1, H3C10, H3C12, H3C13, H3C14, H3C15, H3C7, H4C14, H4C15, HDAC11, HESX1, HMGN5, HORMAD1, HTD2, HYAL2, HYAL3, ICAM2, IDH1, IDH2, IGFBPL1, IKBKE, IMPDH2, IQSEC1, IRAK2, IRF6, ISX, ITM2A, ITPR1, JAGN1, JAKMIP1, JDP2, KCNQ2, KCTD6, KIAA0408, KIF15, KIF21B, KLF7, KLK7, LAMB2, LARS2, LHFPL4, LIMD1, LIX1, LMCD1, LRRC61, LSAMP, LSM3, LUM, LUZP4, LZTS3, MACROD2, MAGEA11, MAGEA12, MAGEA2, MAGEA2B, MAGEA3, MAGEA6, MAGEA9, MAGEA9B, MAGEB6, MAGEC2, MAGED4, MAGEE1, MAOB, MAPKAPK3, MDK, MEOX1, METTL6, MKRN2, MKRN2OS, MKX, MLC1, MMP16, MOCOS, MRPS25, MSN, MST1R, MTCL3, MTMR14, MUSTN1, MYD88, MYOF, NANP, NAV1, NEFM, NEK4, NELL1, NEXMIF, NHSL2, NID1, NOVA1, NR2C2, NRG2, NUMBL, NUP210, NUPR1, OAS3, OCA2, OGG1, OLIG2, OSR1, OVOL2, OXTR, PAGE2B, PARP3, PCBP4, PCDH18, PCK2, PDE12, PDE1A, PDE2A, PDZRN3, PFKFB4, PHGDH, PLA2G4A, PLCD1, PLP2, PM20D1, PPARG, PREX2, PRR29, PSAT1, PTGES, PTH1R, PTX3, PYGL, RAB39A, RAD18, RAF1, RARB, RARRES1, RASL10B, RBSN, RGS2, ROBO2, RPL22L1, RPL32, RPUSD3, RRP9, S100A4, S1PR1, S1PR3, SCN2B, SCN5A, SEC13, SEC22C, SEC23A, SEMA3F, SEMA3G, SEMA7A, SERPINA5, SETD5, SETMAR, SH3BP5, SLC16A9, SLC23A2, SLC26A6, SLC38A3, SLC44A2, SLC6A1, SLC6A6, SLC7A3, SLC7A5, SLC8A1, SNAI2, SNCG, SNPH, SNX5, SOX12, SPCS1, SRGAP3, SS18L2, SSUH2, ST6GALNAC5, STAC, STON1, STON1-GTF2A1L, STXBP6, SUCLG2, SV2A, SYN2, SYNPO2L, SYT2, SYTL5, TADA3, TAMM41, TATDN2, TBXAS1, TCAF1, TCEAL8, TGDS, THOC7, THUMPD3, TIMP3, TIMP4, TKT, TMC3, TMEM35A, TMEM43, TMIE, TMSB15A, TMSB4X, TNFRSF10D, TNFRSF8, TOX3, TRDMT1, TREX1, TRNT1, TRO, TSEN15, TSEN2, TSPAN2, TTLL3, TUBGCP5, TYW3, UBP1, UQCRC1, VANGL2, VGLL4, VHL, WDR64, WNK3, WNT5A, XPC, XYLB, ZC3HAV1L, ZIC1, ZNF331, ZNF589, ZNF700, ZNF726, ZNF804A

Column: 41467_2022_30632_MOESM5_ESM.csv--gene_name
Caption: snRNA and RDH genes was downregulated in EAF1-mutant cells (Fig. 4a and Supplementary data **2**)  Supplementary Data 2
Genes (390): ABCB10, ABHD12B, ABHD14A, ABHD14B, ABHD6, ACE2, ACOT6, ACTR3B, ADAMTS9, ADISSP, ALDH1L1, ALDH1L2, ALS2CL, AMER1, ANGPT1, ANXA6, AP4S1, APLN, APOBEC3A, APOBEC3B, ARHGEF40, ARL8B, ARMC3, ARMCX5, ARMCX5-GPRASP2, ARPC4, ARPC4-TTLL3, ARR3, ARRDC3, ARSL, ASMTL, ASNS, ASXL3, ATG7, ATG9B, ATP1A3, ATP6V0D2, B3GALNT1, BCAT1, BCHE, BDH1, BEND5, BEX1, BICDL2, BRINP3, BRK1, BRPF1, C14orf39, C3orf18, CA12, CACNA2D2, CALD1, CAMK1, CAMKV, CAND2, CAPN7, CARMIL3, CCDC174, CDH18, CDO1, CEACAM1, CELF4, CEP15, CFAP221, CHAC1, CHCHD4, CHDH, CKMT1A, CKMT1B, CLASP2, CLDN18, CNPY1, COL13A1, COL27A1, COL3A1, COL4A6, CRBN, CREB3L2, CRELD1, CRHR1, CRYGD, CRYZ, CSAG1, CSAG2, CSAG3, CSPG4, CT45A10, CTH, CTHRC1, DCAF8L1, DCST1, DDIT4, DDN, DDR2, DLEC1, DMKN, DNAJC15, DPY19L2, DPYSL4, DTX3, DUSP7, DUSP9, EAF1, EDEM1, ELMOD1, EMC3, EPHA3, ERCC6L, ERICH2, ESRRG, ETHE1, ETV3L, EXOG, FAH, FAM194C, FAM221A, FAM47E-STBD1, FANCD2, FANCD2OS, FANCF, FERMT2, FLNA, FLRT3, FOSL1, GABRA3, GEMIN2, GFM1, GHRL, GINS1, GJA1, GNAI2, GNG2, GNL3, GPC6, GPCPD1, GPD1L, GPR180, GPRASP1, GPRASP2, GPX8, GRIP2, GSTK1, GYG2, H1-3, H1-4, H2AC15, H2AC16, H2AC17, H2AC18, H2AC19, H2AC20, H2AC25, H2AC4, H2BC18, H2BC21, H2BC26, H3-7, H3C1, H3C10, H3C12, H3C13, H3C14, H3C15, H3C7, H4C14, H4C15, HDAC11, HESX1, HMGN5, HORMAD1, HTD2, HYAL2, HYAL3, ICAM2, IDH1, IDH2, IGFBPL1, IKBKE, IMPDH2, IQSEC1, IRAK2, IRF6, ISX, ITM2A, ITPR1, JAGN1, JAKMIP1, JDP2, KCNQ2, KCTD6, KIAA0408, KIF15, KIF21B, KLF7, KLK7, LAMB2, LARS2, LHFPL4, LIMD1, LIX1, LMCD1, LRRC61, LSAMP, LSM3, LUM, LUZP4, LZTS3, MACROD2, MAGEA11, MAGEA12, MAGEA2, MAGEA2B, MAGEA3, MAGEA6, MAGEA9, MAGEA9B, MAGEB6, MAGEC2, MAGED4, MAGEE1, MAOB, MAPKAPK3, MDK, MEOX1, METTL6, MKRN2, MKRN2OS, MKX, MLC1, MMP16, MOCOS, MRPS25, MSN, MST1R, MTCL3, MTMR14, MUSTN1, MYD88, MYOF, NANP, NAV1, NEFM, NEK4, NELL1, NEXMIF, NHSL2, NID1, NOVA1, NR2C2, NRG2, NUMBL, NUP210, NUPR1, OAS3, OCA2, OGG1, OLIG2, OSR1, OVOL2, OXTR, PAGE2B, PARP3, PCBP4, PCDH18, PCK2, PDE12, PDE1A, PDE2A, PDZRN3, PFKFB4, PHGDH, PLA2G4A, PLCD1, PLP2, PM20D1, PPARG, PREX2, PRR29, PSAT1, PTGES, PTH1R, PTX3, PYGL, RAB39A, RAD18, RAF1, RARB, RARRES1, RASL10B, RBSN, RGS2, ROBO2, RPL22L1, RPL32, RPSA2, RPUSD3, RRP9, S100A4, S1PR1, S1PR3, SCN2B, SCN5A, SEC13, SEC22C, SEC23A, SEMA3F, SEMA3G, SEMA7A, SERPINA5, SETD5, SETMAR, SH3BP5, SLC16A9, SLC23A2, SLC26A6, SLC38A3, SLC44A2, SLC6A1, SLC6A6, SLC7A3, SLC7A5, SLC8A1, SNAI2, SNCG, SNPH, SNX5, SOX12, SPCS1, SRGAP3, SS18L2, SSUH2, ST6GALNAC5, STAC, STON1, STON1-GTF2A1L, STXBP6, SUCLG2, SV2A, SYN2, SYNPO2L, SYT2, SYTL5, TADA3, TAMM41, TATDN2, TBXAS1, TCAF1, TCEAL8, TGDS, THOC7, THUMPD3, TIMP3, TIMP4, TKT, TMC3, TMEM35A, TMEM43, TMIE, TMSB15A, TMSB4X, TNFRSF10D, TNFRSF8, TOX3, TRDMT1, TREX1, TRNT1, TRO, TSEN15, TSEN2, TSPAN2, TTLL3, TUBGCP5, TYW3, UBP1, UQCRC1, VANGL2, VGLL4, VHL, WDR64, WNK3, WNT5A, XPC, XYLB, ZC3HAV1L, ZIC1, ZNF331, ZNF589, ZNF700, ZNF726, ZNF804A
